Paper: PMC5121506
Source: Rummagene, which extracts columns of genes from supplementary tables. Genes are given as human symbols even where the study used another organism, and not in the table's order.

Column: JAH3-5-e004099.nxml--Gene_Symbol
Caption: The proteomic experiments identified 599 proteins, with **2**  The Differentially Expressed Proteins in KEGG Pathway MapsACTBACTN4ARPC1BARPC4ARPC5ARPC5LCD14CDC42CFL1COL3A1COL6A1EZRGM6517ITGA5ITGAMITGB1ITGB2MSNPFN1RAC1RAC2RAP1BTLN1
Genes (22): ACTB, ACTN4, ARPC1B, ARPC4, ARPC5, ARPC5L, CD14, CDC42, CFL1, COL3A1, COL6A1, EZR, ITGA5, ITGAM, ITGB1, ITGB2, MSN, PFN1, RAC1, RAC2, RAP1B, TLN1
